Source: Rummagene, which extracts columns of genes from supplementary tables. Genes are given as human symbols even where the study used another organism, and not in the table's order.

Genes (6): CYP2C9, CYP3A4, CYP2E1, CYP1A2, CYP2D6, CYP2C8
Column: 41598_2022_20278_MOESM1_ESM.docx-15-CYP_types
Caption: Table **S1**  Supplementary Information

Paper: PMC9515154
